Gene lists read by software from the paper's tables and supplementary files (Rummagene). Names were converted to human gene symbols, whatever the organism studied; row order is not kept.

Genes (7): CCT3 CCT2 CCT5 CCT8 CCT4 CCT6A TCP1
Column: CTM2-14-e1592.nxml-TABLE_1-Subunit

Paper: PMC10870801
